Gene lists read by software from the paper's tables and supplementary files (Rummagene). Names were converted to human gene symbols, whatever the organism studied; row order is not kept.

Genes (6): C6orf47, GPANK1, PRB3, BAG6, MSH5, CLIC1
Column: srep06347.nxml--Index
Caption: Supplementary Table S25. The top ten pathways with smallest average ranks are listed in **Table 2**  The occurrences and ranks of top pathways across eight methods associated with differences in breast cancer subtypesG1G2G3G4G5G6G7G8G9G10

Genes (66): DLAT, ELANE, MASP2, RASGRP1, AGPAT1, CYP2F1, SRM, ANGPTL3, PLCG1, RPE65, SLC25A10, SRD5A3, ABCC5, MERTK, SLC25A13, CETP, PGK1, ACOT8, CYP46A1, A2M, ALAS1, XDH, CTSG, UNC5D, EPHX2, TNF, ABCC4, SLC27A5, ATP9A, PIK3R5, ABCA7, COL9A3, AKT3, FGA, UGT1A10, TCIRG1, ADHFE1, NCAM2, ITGA3, CYP1A1, F11R, ALB, ACOT4, CNDP1, CXCR4, SLC7A9, ACSS2, SLC22A7, MASP1, ENO1, APOA5, AMD1, NAT2, MAOB, COL4A5, F2, MTHFD2, MGAT4B, CPT1A, CGA, CYP2E1, LNPEP, SLC38A3, F10, ENPP3, METTL6
Column: srep06347-s2.xls-Table_S14-Unnamed_12
Caption: Supplementary InformationSupplementary Tables S2-S27

Genes (64): EGR1, RHOA, CPT1B, SLC7A9, ATP8A1, TECR, ENO2, LAMA1, SFN, SLC27A5, HJV, RASGRP2, GCK, TFPI, DLD, VEGFA, CS, PCK1, MAOA, SLCO1B1, GLUD2, C3, UGT1A8, MGLL, CYP1A2, FGB, C9, EGLN3, F2, AGPAT2, ABCA1, CYP4F8, SRM, GLYAT, CYP2E1, ABCB6, ABCG4, AKT1, COL11A2, CAP1, SLC25A10, AKR1C4, MMP12, LDLRAP1, SLC46A1, MAOB, F9, SLC2A6, ACE2, PXN, ATP6V1G3, F2R, CYP2R1, SLC27A4, CYP3A5, CYP46A1, ALAS2, MGAT4A, APOA5, AHCY, KNG1, CFHR3, GART, ITGA9
Column: srep06347-s2.xls-Table_S14-Unnamed_13
Caption: Supplementary InformationSupplementary Tables S2-S27

Genes (69): ATP6V1G3, BPNT1, NR3C2, NT5E, TYMS, IGF2, CFL1, RAPGEF3, SLC6A14, REN, CYP2U1, LAMB1, COL4A4, GLUD2, ATP6V0A2, PCK2, MMP3, ABCA1, HPD, MAOA, CR1, AKT2, COL6A3, ABCC9, UGT2B28, CCN1, APOA5, BAAT, SLC16A8, BUD23, DLAT, ATP8B3, JAML, CYP46A1, C2, IL1A, AKR1C4, F3, RPE, CYP3A5, ENPP1, A2M, DNM2, ITGAV, STARD4, ABCD1, KDR, ENO3, CYP2A6, F2, DCC, VWF, SORBS1, SLC27A5, CYP2J2, GLYCTK, ALOX5, FGG, GPAT4, AGL, NCAM1, F8, ECHS1, BDH1, CPT2, PGK2, FUT8, HSPG2, ADI1
Column: srep06347-s2.xls-Table_S14-Unnamed_14
Caption: Supplementary InformationSupplementary Tables S2-S27

Genes (73): KNG1, PGM1, MAOB, CYP7B1, SLC27A2, LDHA, L1CAM, F5, ANPEP, AOX1, ABCC4, CLU, PRKCB, C1S, SLC16A10, UGT1A7, ATP10B, HNF1A, CLPS, ALDH1B1, HSD3B2, PGK1, RAPGEF4, SLC27A5, UGT2B11, F2, ABCC12, FN1, GNAO1, CYP3A7, ELOVL5, MGAT4C, EPHX1, GLS2, ALB, GPAT2, SLC7A8, SEPHS1, SLC2A13, ACADL, APOA1, ALDOA, ACSL1, ELK1, CYP4A11, FTCD, ALDH9A1, CA2, IGFALS, UPB1, AHCY, IGSF8, ITGAL, CYP3A4, PIK3R1, COL4A1, F9, ENO1, CRP, TGFBI, A2M, CP, AMY2B, DOCK1, PDGFD, COL8A2, DLD, PLG, ATP6V0D2, FGF10, COL1A1, STARD6, CYP2R1
Column: srep06347-s2.xls-Table_S14-Unnamed_15
Caption: Supplementary InformationSupplementary Tables S2-S27

Genes (71): CA4, F2R, PRKCA, IGFBP1, NOTCH1, CYP2J2, CMA1, CYP4A11, APOA2, PTGS2, UNC5B, UGT2B28, ACACB, FGB, GRB2, SLC16A8, ATP11B, ADH1A, GSTP1, CYP3A4, PTK2, ALDH1L1, UGT2A1, UGT1A6, GGT1, JAML, APOA1, ATP6V0A2, DNMT1, AKR1C4, F7, VTN, CYP1A1, PFKFB3, ALDOB, C6, NF1, SLC5A11, ARG1, AOC2, ABCA1, CYP3A5, ELOVL6, ICAM1, ALDH2, SLC15A4, ITGA2B, FCGR2A, ENO2, B4GALT1, CYP2A13, SLC27A2, COL4A1, COL1A2, SDCBP, LDHB, FOXO1, SLC43A2, DLST, ABCA7, CYP11A1, ALDH3A2, PDHB, CD55, COL5A1, ALB, F10, ACSL1, PLA2G3, AGXT2, ATP6V1C2
Column: srep06347-s2.xls-Table_S14-Unnamed_16
Caption: Supplementary InformationSupplementary Tables S2-S27

Genes (74): MAPK1, FH, F8, ATP11A, ENO3, ACOT2, HSD17B4, PGM2, FGF2, ABLIM3, ATP6V0D2, ARG2, MAOA, PRKAG2, GGT1, SLC43A2, ITGA2B, RDH8, ACSL3, PDHA1, GAD1, CYP1A2, NR5A2, F11, F2R, CTSA, PLAT, ST8SIA6, HNF4A, UGT2B28, HSD3B1, CFD, ACSM1, SEPHS2, COL11A1, GMPS, CYP11B1, GSTT2, PRKACA, VCAM1, ATP6V0A4, INS, AKR1C4, SDS, AKR1B10, METTL6, TAP2, PRKX, A2M, SLC7A11, ABCA10, COL5A2, COL4A2, UCP2, ACADM, C3, LDLRAP1, FGA, ALDOC, TYR, CYP7A1, SLC22A12, COL1A1, FXYD4, ADH1B, CCN1, APOC2, APOB, CYP2B6, PCK1, SLC36A2, MTHFS, THY1, IGFBP2
Column: srep06347-s2.xls-Table_S14-Unnamed_17
Caption: Supplementary InformationSupplementary Tables S2-S27

Genes (77): NR3C1, ATP2C1, ITGB3, SLC44A3, GLUD1, PDHA2, SRC, CYP11B2, GAD2, ATP6V1D, CTSG, ATP6V1C2, SCP2, CYP2C18, ABCA9, CFD, SLC32A1, COL4A6, GSTT1, TRDMT1, HGD, PTF1A, C6, COL4A3, F12, CYP1B1, UXS1, COL4A2, FBP1, SELP, COL1A2, METTL2B, GSTO2, FYN, ALB, ABCA6, NDRG1, IGFBP3, CYP3A4, GAPDH, VLDLR, SERPIND1, MTFMT, YOD1, ITGA7, GIPC1, COMT, APOC3, GLS2, ACSL4, ITGAD, C5, SLC36A1, F9, ALDH3A1, DHRS3, HSPG2, CYP8B1, CAB39, CFH, KRAS, PLA2G3, APOA2, NNT, ADH1C, S1PR1, PDHB, CYP7A1, INSR, CYP2C19, MET, AOC2, MAN2A1, UGT1A5, PPIL2, APOC2, UPP2
Column: srep06347-s2.xls-Table_S14-Unnamed_18
Caption: Supplementary InformationSupplementary Tables S2-S27

Genes (76): VEGFA, SIRPA, C6, F10, AOC2, CYP8B1, FTH1, NUDT16L1, HEMK1, AKR1D1, UGDH, MBL2, CD81, ABCA8, IGFBP4, SLC31A1, THOP1, METTL6, APOA1, EGF, CYP1A2, GCK, AKR1C3, COL4A3, APBB1IP, ATP6V0A4, GAPDHS, CCL5, GATM, F2, CD36, FABP4, MGAT2, ELOVL2, HPRT1, RGMB, CYP2C8, CYP2C18, C1QB, PLAUR, COL13A1, CYP27A1, FXYD2, SULT2B1, SLC25A10, CYP2A6, COL2A1, PDK1, SLC7A8, SLC16A8, PRKAG3, FASN, GSTP1, COMT, BUD23, DNMT3A, ATP11C, ATP6V1H, TGFB1, TAP1, CYP17A1, PGM2, ADH4, APOC3, GLS, MAPK3, ETS1, AMT, FGG, CFI, ALDOA, GP1BA, CRYL1, GSTZ1, COL4A4, APOE
Column: srep06347-s2.xls-Table_S14-Unnamed_19
Caption: Supplementary InformationSupplementary Tables S2-S27

Genes (76): COL4A1, TPI1, DNMT3B, ADH1B, ALDH1B1, ATP9B, MDK, CYP3A7, CYP19A1, SLC7A11, AMACR, FADS2, HNF4A, ITGA5, LAMA4, CFD, PTK2, ALOX15, FTL, CP, ACOX2, NID1, LCAT, GP1BB, MGAT3, APOE, MGAM, PDK2, STRADB, ATP6V1A, ASL, ITGAV, APOA2, ATP6V1D, MAPK1, FADS1, GPD1L, IGFBP5, SLC36A2, GPI, CYP2C9, HAL, C5, ITGA3, CYP1A2, GGT6, PTGIS, CYP2C18, CYP27A1, ABCA5, ALDH3A1, ALDOB, ITGA4, AGT, MTHFD2L, F11, A2M, CFTR, FOXA2, ABLIM1, CYP3A4, KNG1, MDH1, GSTT2, PROS1, MBL2, CXADR, BHLHE41, ADH6, COL4A4, UGDH, IGF1, SDS, CDA, LDLRAP1, F3
Column: srep06347-s2.xls-Table_S14-Unnamed_20
Caption: Supplementary InformationSupplementary Tables S2-S27

Genes (77): GSTT1, GPLD1, HSD17B4, FOXA3, SCNN1G, RAP1A, FADS2, COL4A2, ADH1C, HNMT, SPHK1, FGG, VTN, F12, ALOX12B, G6PC1, ATP6V1H, APOA1, MGAT5, ACSS1, HSPG2, ATP6V1B1, AGTR1, PDK3, MYO10, PFKFB1, C1QA, AOC3, CYP7A1, ITGB1, CD46, KNG1, HIBCH, FLVCR1, UGT2A1, LPIN1, GUSB, LDLR, AHCY, CYP21A2, F5, LCMT2, ICAM1, IDH1, HSD3B7, IL1B, GYS1, COL4A1, ABCB8, ADH7, LDHC, IGFBP6, MAPK3, COMT, APOB, TNFRSF13B, ALDOC, SLC47A2, GP5, CYP2A13, ATP1A1, PLA2G4E, F2, CDKN1B, ABCC2, CYP2C18, DHFR, LEP, PRKAA1, SELPLG, CKMT1A, SLC5A8, SLC6A19, CYP2D6, PLTP, ALB, SLC38A3
Column: srep06347-s2.xls-Table_S14-Unnamed_21
Caption: Supplementary InformationSupplementary Tables S2-S27

Genes (77): NCK1, CYP27A1, F13A1, FCER1G, JMJD7-PLA2G4B, ABAT, ATP1A2, ATP1A1, CYP39A1, COL11A2, IDH2, IMPDH1, GYS2, CYP24A1, ATP6V1A, SERPINA1, ST8SIA3, SCNN1B, PAPSS1, DDC, SLC40A1, FBP1, APOA1, F2, CYP2D6, P4HA2, GSTA5, SLC30A7, RAP1B, RAC1, APOC2, SOD1, AKR1C3, F5, GUSB, PRKAA2, TGFBI, ACE, L1CAM, C1R, ADH4, HNF4A, CYP4F2, SHMT1, LIPC, SDC1, AOC3, ATP6V1B2, CYP7A1, PDK4, SLC6A18, ITGB2, SLC36A1, GNMT, PFKFB2, COL4A3, GP9, GAPDH, FABP6, CYP1A1, KLK3, ITGB1, CYP11A1, ABCA10, BMP1, SP1, IL4I1, ADH1B, ACOX3, PROC, CYP2B6, KLK4, ACSL6, ABCC8, ABCA2, PROS1, EDIL3
Column: srep06347-s2.xls-Table_S14-Unnamed_22
Caption: Supplementary InformationSupplementary Tables S2-S27

Genes (76): PLAUR, GBE1, AGTR2, COL4A4, FN1, BAAT, FGB, MMP1, ATP1A3, PDP1, SLC2A12, ATP6V0C, FGA, SMS, CYP2C19, EHHADH, LPL, IMPDH2, GATA2, MAG, HNF4G, SLC35D1, KLKB1, CYP1A2, STIP1, APOC3, ATP6V1B1, AMACR, SOS1, PECR, COL7A1, CYP2C18, GSTZ1, F8, NEO1, GLUD1, C3, APOA2, UGT1A9, F11R, AKR1C3, SLC7A8, CYP27B1, ADH5, ACY3, F13B, FMO4, ST6GAL1, CUBN, PRKAB1, SLC27A1, ITGB3, HSP90AA1, ADH1B, PLAU, PFKFB3, BUD23, FPR1, FGG, LCLAT1, IDH3A, ABCA3, SLC2A2, FZD7, SLC38A2, MASP1, PLA2G6, MTHFD1L, SCNN1A, HMOX1, C1QC, SHMT1, HK2, CYP2E1, ABCD4, PAPSS2
Column: srep06347-s2.xls-Table_S14-Unnamed_23
Caption: Supplementary InformationSupplementary Tables S2-S27

Genes (76): ATP6V1C1, ATP1B2, SULT4A1, HK3, F13A1, PTGES2, HMOX2, COL4A5, LRP1, DGAT2, APOE, PFKFB4, NLN, HSD11B2, SLC7A11, PLA2G2E, ADH1C, ALDH1A3, ABCA3, CYP2C8, MBL2, LAMB1, TFPI, PDPR, PRKAB2, GAPDHS, APOB, SCP2, CFB, PITPNA, LPCAT4, IL4I1, ST8SIA2, SLC2A7, AMN, MMP2, SRC, ATP6V1B2, SLCO1B3, HK2, AKR1B1, GCAT, MAP2K2, SCD, CKB, CES2, MTTP, ATP1A3, ATP12A, DCXR, MTHFD1, MMP1, ALDH2, CYP2F1, ABCD1, PLG, KNG1, C5, NPM1, GCK, CYP7A1, CBL, SLC6A20, IBSP, ONECUT1, IDH3B, GNAZ, FGA, TRMT11, LDHB, CYP1B1, SCD5, SLC7A8, PROC, CYP2C18, F7
Column: srep06347-s2.xls-Table_S14-Unnamed_24
Caption: Supplementary InformationSupplementary Tables S2-S27

Genes (75): ATP1A4, HK1, GK, C4B, SLC16A8, PLCG1, ITGAX, ADH1A, ATP6V0C, CYP2A6, PDGFB, HES1, PI4KB, SLC38A4, UCKL1, PAPPA, GGT1, FGA, SLC30A8, FN1, SLC4A4, ADH1B, MTR, ITGB2, PLA2G10, KLKB1, PFKL, APOC2, PRCP, PLAU, B4GALT4, COL11A1, PHGDH, ATP6V0A4, SERPINC1, ADH1C, FGF6, FGB, NOS3, MARS2, CYP2C9, ENPEP, KCNJ1, PRKAG1, LCAT, AKR1D1, SCD, ADH4, ABCB11, ABCG2, ACADM, ATP1B1, CYP8B1, HSPA1A, TLN1, GSTZ1, SLC17A8, METTL2B, HMGCS1, ATP6V1E1, ABCD2, GOT1, GC, CYP3A4, CRK, SCARB1, HSD17B4, PLCB2, IDH3G, COL4A1, PDP2, ENOPH1, P4HB, SULT1E1, ALOX15B
Column: srep06347-s2.xls-Table_S14-Unnamed_25
Caption: Supplementary InformationSupplementary Tables S2-S27

Genes (72): SAR1B, UCP1, C4A, UPB1, IGFBP1, HSD11B1, FBN1, LDHA, VWF, DMGDH, COL1A2, SLC17A5, ATP6V1D, NOS2, IAPP, SCLY, ATP1B3, UGT2B11, ATP6V0B, C7, PLG, GGT7, HK1, APOC3, PRKCQ, ALOX15, ATIC, LDLR, PKLR, CYP3A7, DDC, HSD3B1, ABCD3, GBA3, GPD1, DHDH, HSD3B7, CD40LG, ABCB10, MAP2K1, CYP2S1, FGB, B4GALT3, ATP1B1, COL5A1, ATP1A2, ITGB1, CYP2C18, MMP9, CYP3A5, HACD1, F10, ATP1B2, SLC44A5, GOT2, ALDH3B1, FGA, SLC6A15, PLA2G2A, ATP6V1C1, PDGFRB, BHMT, SLC7A11, ADH5, BCO1, ABCG1, CYP39A1, CPA3, FGG, PFKM, CSK, C1QBP
Column: srep06347-s2.xls-Table_S14-Unnamed_26
Caption: Supplementary InformationSupplementary Tables S2-S27

Genes (75): PAPPA2, UGT2B11, SHMT2, ICAM4, JMJD7-PLA2G4B, SERPING1, SLC7A10, ATP1B3, RDH10, APOE, ALDH3B2, CYP2A13, MTHFR, ATP6V1G2, B4GALT2, CEBPA, PPIL2, SLC44A1, IL6, ABCA6, STK11, GOT2, COL7A1, NUCLEOLIN, ACACA, RBPJ, GP1BA, PFKP, ATP1A4, PLAT, ACAA1, AKT1, COL2A1, SDC1, LIPC, SLC16A1, F9, C1QA, DBI, ATP6V1E1, ATP6V1H, GPI, MAS1, BAX, HSD17B2, ADH7, TPMT, MASP2, HSD3B2, ALDOA, AHCYL1, ACOX2, RHOA, LDHB, GSTO1, NOS1, SLC6A19, PLA2G4A, RGMA, SERPINC1, ALDH7A1, BAAT, ADH1C, CYP2D6, GUSB, ATP1B2, ABCA2, GGT5, ABCC1, GLS, TGFBR2, CH25H, HK3, EGLN1, PDGFRB
Column: srep06347-s2.xls-Table_S14-Unnamed_27
Caption: Supplementary InformationSupplementary Tables S2-S27

Genes (70): GOT2, HADHA, HSD17B3, CXCL8, UGP2, AOC3, VWF, PRKACA, PGAM1, LPA, SLC16A8, ATP6V0B, ACLY, ADH4, ABCC2, GYG1, ITGB5, NAT1, ATP1B2, ADH1A, SHMT2, FGG, COL4A6, ATP6V1A, STEAP3, ACADVL, ADAM12, SLC6A18, HPSE, TRPC7, SLC1A4, INS, PLA2G6, TFPI, GP1BA, FYN, FGB, SERPINE1, CYP3A43, B4GALT6, LAMA4, SRR, ATP1B1, SLC25A20, DBH, C1QB, CYP26A1, PPIA, ATP1B3, COL16A1, CDO1, ABCA4, BSG, NR1H3, C8A, GNAI2, ALDH9A1, LCAT, GGT7, OPLAH, SCP2, MME, MDH2, FBN1, HSD11B1, CYP2B6, ABCB11, TREH, GP1BB, CYP2E1
Column: srep06347-s2.xls-Table_S14-Unnamed_28
Caption: Supplementary InformationSupplementary Tables S2-S27

Genes (66): LPL, NEDD4L, SLC10A1, XYLB, LAMA1, PLA2G2E, INS, DPYS, CYP21A2, PDHX, GGT5, PGAM2, ANGPT1, SLC1A5, GYS1, LDLR, HSD17B12, CYP2C19, ABCA12, ACOT1, SLC41A1, HSD17B1, MCOLN1, APIP, ALDH3A2, SLC15A3, ATP6V1B1, C7, GP5, CAB39L, INSM1, F12, ITGAM, F8, ATP1B3, AHSP, FGA, B4GALT5, CH25H, ADH5, UGT2B11, VEGFD, PTK2B, PLA2G5, FN1, OGDH, ACSL6, PDGFB, ATP6V1G2, SLC7A10, SULT1C4, ACTN1, CES5A, ABCC11, TF, PTK2, PSAT1, GSTA5, PRKACB, COL5A2, C1QC, FXYD2, GLUL, AMY1A, ADH6, CYP2F1
Column: srep06347-s2.xls-Table_S14-Unnamed_29
Caption: Supplementary InformationSupplementary Tables S2-S27

Genes (65): STRADA, MTTP, PPIB, TF, COL8A2, FGB, PLA2G12B, GOT1, MAT2B, ME1, ACO2, PGK1, HEMK1, GYS2, EDN1, COL4A5, CYP2C8, LIPC, ACOT7, ABCC6, METTL2B, PRKACG, P4HA1, ATP2A1, THBS1, DPYD, CYP2C9, GP9, GNAI3, FGG, ATP6V1B2, KLKB1, SLC10A2, INS, HSD17B1, ANGPT2, SLC39A6, SLC3A1, SULT1B1, AMY1B, FOXA1, ADH5, BHMT, ACSL5, CYP2J2, SLC38A2, CYP2A13, COL4A3, PLA2G10, ATP1A4, GSTO1, MGST2, SLC16A3, CFB, HSD17B3, PDX1, MMRN1, COL4A6, UGT2B10, C1S, APOA1, ATP6V0E1, ITGA5, RAC1, CYP7B1
Column: srep06347-s2.xls-Table_S14-Unnamed_30
Caption: Supplementary InformationSupplementary Tables S2-S27

Genes (61): ITGB3, SLC39A1, LDHAL6B, MGST1, SERPING1, IL1A, AWAT2, CYP3A4, PLA2G2A, AKR1B1, ABCB5, ABCB1, COL4A3, MLYCD, TTR, CYP19A1, PKLR, KLKB1, SDC1, UGT2A3, ICAM3, SLCO1A2, NTN4, PRKCG, HABP4, COL6A2, GCLC, GLDC, ATP6V1E2, CYP2C9, MAPK3, ATP2A2, MMP1, ADH1A, ATP6V0C, PRKCD, SLC3A2, F7, CR2, GRB2, SPHK1, AMY1C, ELOVL2, TFRC, PGAM1, C2, FGG, ATP1B1, SLC6A20, MDH1, ACOX1, LHB, MAT1A, ADH1B, LIPE, P4HB, PLA2G4B, ABCC3, PDHA1, MAFA, LCMT2
Column: srep06347-s2.xls-Table_S14-Unnamed_31
Caption: Supplementary InformationSupplementary Tables S2-S27

Genes (60): UROC1, ALDH7A1, CRK, PROC, TAT, CYP17A1, SLC39A5, C3, PKM, ABCC6, LCMT1, FMO1, COL16A1, ATP6V0E1, UGT1A4, THBS2, ADH1A, LPA, AMY2A, PDHB, LRP2, KNG1, HADHA, ALDOB, ATP6V1C1, SLC6A6, AKR1D1, GNAI1, FURIN, HSPA5, GSTA5, GRB7, SLC38A4, ALDH1A3, PLA2G4A, CYP2C18, HSD17B12, ROBO1, AQP1, FN1, SAR1B, F11, ATP6V0D1, PIK3R3, CYP3A5, ONECUT3, DLD, UGT2B7, ITGA11, ABCC9, MDH2, GK, MASP1, ITGB3, CYP26C1, PLA2G2F, ATP2A3, GCLM, TGFBR2, AGPAT5
Column: srep06347-s2.xls-Table_S14-Unnamed_32
Caption: Supplementary InformationSupplementary Tables S2-S27

Genes (60): HSD11B2, CYP11B2, DOCK1, COL12A1, ABCC1, PLA2G5, F10, ATP1B4, CYP3A7, LPL, TNC, UGT2B4, ALDOC, KCNJ11, C9, ADH1C, NEUROD1, ABCG2, AHCYL1, RAC1, LAP3, AGPAT3, FN1, CBS, UGT2B11, SLC6A15, PLTP, PDK1, BRPF3, SLC13A5, ATP6V1F, POMC, ATP2B2, GK2, SMS, SLC6A12, SIAH1, PRNP, GRB14, MAT2B, GAMT, MGST2, HSD3B7, TRMT11, PPP2CA, ITGB3, PC, ATP6V1E1, CYP4A11, CYP2C19, FMO2, C4A, CYP2D6, ATP6V1E2, SERPINC1, COL4A5, PLA2G2C, HACD2, PLAUR, MCL1
Column: srep06347-s2.xls-Table_S14-Unnamed_33
Caption: Supplementary InformationSupplementary Tables S2-S27

Genes (58): UGT2A3, HSD11B1, ATP2B3, APOA5, SLC16A1, AGPAT4, IGF1, SLC39A3, SLC7A1, ATP6V0D1, CYP2E1, SIAH2, VCAM1, C9, ACOX2, ALDH3B1, LAMA1, PCK1, HRAS, MGST3, ITGA5, MGST1, COL10A1, SLC7A10, C4BPA, PLA2G2D, ABCB1, ALDH7A1, CYP2C8, CYP4B1, AHCYL2, SCG3, PPP2CB, CYP11B1, A2M, FOS, PYGB, PTGS2, MTTP, PF4, NKX2-2, AGMAT, UGT1A1, SDC1, SPP1, PSPH, ABCC4, EGFR, F5, SLC9A3, MTAP, GSS, PDK2, ATP6V1G1, COL2A1, TFRC, ATP6V0B, LGMN
Column: srep06347-s2.xls-Table_S14-Unnamed_34
Caption: Supplementary InformationSupplementary Tables S2-S27

Genes (55): NCOA1, C4BPB, RXRB, LAMA3, GOT1, LDHAL6B, AKT1, SLC39A2, NKX6-1, GSTA1, P4HB, C1QB, CASK, GPAM, UGT1A3, ADH4, COL8A1, ABCB11, SPN, BMP1, CTH, CYP2F1, CYP2B6, CYP2C9, SLIT1, COL1A1, HGF, PYGM, ATP4A, PEX19, COL4A5, AGXT, MAT2B, NHERF2, JAM3, UGT1A4, SRD5A1, PF4V1, CYP7A1, PPP2R1A, FMO3, ABCC5, ATP6V1G2, PLA2G12B, PCK2, HSD17B6, CR1, ATP6V1F, APOB, PDK3, SLC17A7, SLC7A2, ALDH7A1, MGST3, GRB2
Column: srep06347-s2.xls-Table_S14-Unnamed_35
Caption: Supplementary InformationSupplementary Tables S2-S27

Genes (54): ABCA12, ATP4B, PKLR, ATP6V1G1, SLIT3, PFKFB1, PYCR1, UGT1A10, SARDH, ADM, C5, PLAUR, CUBN, MAT2A, SRD5A2, SLC17A6, F12, LDHA, PRCP, SLC7A5, COL1A2, NEUROG3, ALDH3B2, PPP2R1B, COL6A3, C1QA, PLAT, HRG, UGT2A3, UGT2B17, RXRG, CEBPD, ELOVL5, ABCD3, HSD17B7, COL5A1, STEAP3, CYP8B1, ITGB1, ABCC3, PDPK1, PYGL, SLC2A8, ABHD5, CYP2J2, GSTA2, PTGS1, FTCD, GSTA3, BSG, PDK4, TNC, PLA2G12A, ITGA10
Column: srep06347-s2.xls-Table_S14-Unnamed_36
Caption: Supplementary InformationSupplementary Tables S2-S27

Genes (52): PLA2G4B, PAX6, MTR, ASS1, SLC2A1, AMN, PTPN11, CYP11A1, ELOVL1, CYP3A4, PPP2R5D, SRC, ADH5, COL1A1, GSTM1, SLC1A1, ATP1A1, UGT1A8, GSTA3, UGT1A1, SLC40A1, CYP2C19, UGT2B11, MCOLN1, SLC7A5, SAR1B, ITGA3, CH25H, AMDHD1, LAMC1, ABCG4, PLG, SDCBP, IBSP, ABCG1, SLC38A1, F13A1, PLTP, UGT2A3, HSPA5, C6, COL4A5, CYP2A13, AMT, PDP1, CREB1, ICAM2, LDHAL6A, STAR, PFKFB2, PROC, ATP8A2
Column: srep06347-s2.xls-Table_S14-Unnamed_37
Caption: Supplementary InformationSupplementary Tables S2-S27

Genes (50): SLC7A3, PLIN1, LPIN3, CYP2C8, ARNT, UGT1A3, ENO1, SLC6A19, ALAS1, PKLR, GSTA4, ABCB4, IRS2, CHDH, UGT2A3, COL3A1, SRD5A3, C1QC, CYP7B1, CAV1, ABCG5, ALDH18A1, PLAU, UGT1A4, PROS1, TF, UGT1A7, PFKFB3, TRIO, CCL5, ITGA5, APOA1, ICAM1, SCARB1, HEMK1, COL2A1, PDPR, TGFBI, CYP11B1, LAMA2, CBS, ATP8B1, PDPK1, SLC1A2, UGT2B11, ASPA, C7, CYP3A5, PLA2G2F, F11
Column: srep06347-s2.xls-Table_S14-Unnamed_38
Caption: Supplementary InformationSupplementary Tables S2-S27

Genes (49): ITPA, SLC10A6, SAT1, ALOX12, ATP7A, TRPC3, ALDOA, SLC1A3, CFTR, TFRC, TFPI, ITGAL, SDC4, UGT2B15, ABCG8, CYP2C9, CUBN, COL4A4, GSTM1, COL5A2, UGT1A4, SLC25A1, ICAM2, CYP4A11, PLTP, PFKFB4, C8A, TPI1, RXRA, CBS, CYP11B2, PKM, CEBPB, SPON2, MAPK3, SLC43A1, ATP1A3, ADH1A, TNC, MAT1A, ABCG1, UGT1A1, COL4A3, CTSG, PDP2, CYP3A7, SLC2A2, LCMT1, SLC7A7
Column: srep06347-s2.xls-Table_S14-Unnamed_39
Caption: Supplementary InformationSupplementary Tables S2-S27

Genes (48): ICAM3, THBD, SLC7A7, CTH, UGT1A6, ENO1, GSTM4, MMP9, AHCYL2, PFKL, GSTA4, UGT1A1, GOT2, FGFR1, CYP3A7, HDC, CYP4B1, SDHA, COL14A1, SPP1, CYP2C9, PLA2G1B, ELOVL4, PECAM1, F13B, ITGAM, CYBRD1, PNLIP, TLN1, ABCB1, PFKP, FMO5, TRPC4, CYP17A1, HADH, STARD5, ATP1A2, UGT1A3, SLC1A4, ITGAL, SLC6A18, ATP7B, SLC7A6, HNF1A, ILK, APP, FYN, NAGS
Column: srep06347-s2.xls-Table_S14-Unnamed_40
Caption: Supplementary InformationSupplementary Tables S2-S27

Genes (46): BSG, IGFBP1, TRPC5, FPR3, SLC1A5, PFKM, ITGAV, CYP7A1, ICAM4, CYP19A1, MFGE8, SLC67A1, UGT1A5, SLC7A6, C7, SLC16A3, ABCC8, COL18A1, C8A, GPX7, ATP6V0E1, ITGA2B, C1QBP, ATP10A, UGT1A3, SDHB, PNLIPRP2, UGT1A10, LCMT2, ABCC1, CXCL12, PIPOX, PIK3CA, PLAUR, DAO, GSTM5, TFF3, BPGM, APOC3, ELOVL6, CYP2C19, UGT1A1, GSTA4, HNF1B, C8B, CTH
Column: srep06347-s2.xls-Table_S14-Unnamed_41
Caption: Supplementary InformationSupplementary Tables S2-S27

Genes (43): CPT1B, CITED2, GSTP1, ACOX2, SERPINE1, COL13A1, RHCG, C8G, VTN, CYP26B1, C7, CYP2A6, ITGB3, TRPC6, ATP6V1E2, CYP21A2, ATP10D, ITGA1, UGT1A8, PEX3, GPX6, LPCAT1, SDHC, SLC1A6, PPP1CA, TRMT11, PFKP, GSTM4, ITGAX, SLC38A5, TGFB1, PCK2, LAMC1, MAT2A, PRKCA, SERPING1, CYP8B1, AMD1, DAO, UGT1A3, CYP2C19, PIK3CB, ABCD2
Column: srep06347-s2.xls-Table_S14-Unnamed_42
Caption: Supplementary InformationSupplementary Tables S2-S27

Genes (40): VWF, ELOVL7, RAC1, GSTM4, ACOX3, ITGA4, SP1, FGB, CYP2A7, KNG1, PCK1, CYP2C19, ABCC11, CYP24A1, PPP1CB, SLC6A20, CYP2C8, PGAM1, DHRS9, ABCB6, ACSM2B, IL6, MAOB, UGT1A7, C9, UGT1A10, ATP6V0D1, ITGB1, COL10A1, SLC1A7, C8B, PIK3CD, SDHD, PLAU, EP300, CYP11A1, COL8A1, MPST, GOT1, ITGA2
Column: srep06347-s2.xls-Table_S14-Unnamed_43
Caption: Supplementary InformationSupplementary Tables S2-S27

Genes (36): MAPK3, MMP13, MAOA, ELOVL3, ITGB2, ABCC3, PGAM2, COL4A3, PPP1CC, CYP27A1, LAMP2, CCL5, ABCB7, GSTM3, KDR, CD59, TYRP1, ATP6V1F, CYP2C8, ATP8B4, FGF2, SLC3A1, UGT1A6, LDHAL6A, CYP11B1, C8G, MAT1A, SLC6A15, AFP, CYP26A1, CA9, DPYS, UGT1A8, ITGA2B, ALDH1B1, UGT1A10
Column: srep06347-s2.xls-Table_S14-Unnamed_44
Caption: Supplementary InformationSupplementary Tables S2-S27

Genes (37): PGK1, SLC47A1, MMP9, GSTM3, MAT2A, CYP11B2, ITGB3, BCAR1, VAV3, CYP2B6, DGAT2, ITGA3, DGAT1, TAT, UGT1A7, OLR1, ITGAV, FOXA3, SLC3A2, ABCG2, PGM2L1, DNMT3L, ABCG1, COPS5, CBR1, TYMP, CPS1, ALDH2, SERPINA5, VCAM1, SERPINE1, CYP27A1, ABCA8, IRS1, C8B, ATP2C2, PRKACA
Column: srep06347-s2.xls-Table_S14-Unnamed_45
Caption: Supplementary InformationSupplementary Tables S2-S27

Genes (32): ABCA4, MAPK1, CYP2B6, AGL, SLC22A15, HK2, ATP6V1G1, MIF, CYP17A1, COL6A1, UGT1A6, PGM1, GSTM2, CYP27B1, FGG, PRKACB, ALDH3A1, ITGA5, SLC5A5, HNF1B, KRAS, UGT1A8, SGK1, P4HA3, CD14, PDGFA, COL4A4, CPT2, EZR, MGST1, COL4A1, DPYD
Column: srep06347-s2.xls-Table_S14-Unnamed_46
Caption: Supplementary InformationSupplementary Tables S2-S27

Genes (32): COL3A1, GSTM2, SLC39A4, UGT1A7, DGAT1, ABCC8, ACAA1, ITGA9, CD47, PHKA1, CBR3, APOA1, PRKACG, RPS6KB1, CYP19A1, MGST2, CYP51A1, CD55, PDGFB, RORA, UGT1A5, CTRC, SLC6A6, UNC5C, ATP1B4, ALDH1B1, L1CAM, HEPH, COL6A2, UMPS, UGT2A3, AKR1A1
Column: srep06347-s2.xls-Table_S14-Unnamed_47
Caption: Supplementary InformationSupplementary Tables S2-S27

Genes (33): ABCC10, LCK, MGST3, UGT1A4, TECR, CPT1B, SDC1, C6, UGT1A6, CYP21A2, ITGAE, THBS1, PECAM1, ITGB1, CYP2U1, UGT2A3, PNMT, GATM, HSD17B8, SI, CPT1C, FBP2, MMP7, SLC22A11, EDIL3, INSR, CXCL12, HMGB1, WASL, CYP2S1, PHKA2, SLC6A12, UCK2
Column: srep06347-s2.xls-Table_S14-Unnamed_48
Caption: Supplementary InformationSupplementary Tables S2-S27

Genes (33): LYN, COL11A1, NKX2-1, ITGB2, ALDH2, C5AR1, UGT1A1, AKR1C2, ABCG5, LPIN2, COL15A1, UGT2A1, SULT1A4, ALDH1A1, ITGAL, SLC7A1, SLC2A9, PLA2G1B, PFKM, FGA, ANGPTL4, UNC5A, TK1, CYP2A13, PIK3CG, ITGA11, CYP24A1, PHKB, CYP26C1, CXCR4, ABCB10, DCT, PF4
Column: srep06347-s2.xls-Table_S14-Unnamed_49
Caption: Supplementary InformationSupplementary Tables S2-S27

Genes (32): SRC, CYP3A7, LCMT1, MTR, THY1, CSF1R, MAG, ITGB2, FOXA2, SLC7A2, RETSAT, COL6A1, CYP26A1, PFKL, OTC, COL1A2, SLC27A2, UGT1A4, PFN1, SLIT2, SLC44A2, ITGAM, ABCB9, AKR1C1, C5, CYP4F3, IRS4, GBE1, PHKG1, LTA4H, ABCG8, TK2
Column: srep06347-s2.xls-Table_S14-Unnamed_50
Caption: Supplementary InformationSupplementary Tables S2-S27

Genes (33): SERPINA1, SLC16A1, BDKRB1, RDH12, ITGA3, NTN1, LAMA5, TPO, CREBBP, LDHC, SLC15A1, CPT1A, PHKG2, BMP1, LPL, PTGES, NNMT, CYP39A1, UGT1A3, ITGAV, MMP1, CYP1A1, CYP27A1, ABCA13, THBS1, SLC39A10, PIK3R1, PRODH2, UGT1A9, COL4A5, UGT1A1, UPP1, LAMC2
Column: srep06347-s2.xls-Table_S14-Unnamed_51
Caption: Supplementary InformationSupplementary Tables S2-S27

Genes (32): ROCK1, DLK1, C4BPB, PKLR, LAMA3, PLG, ITGAV, SLC15A2, POMC, BSG, UGT2A1, OAT, GAPDH, TH, ABCA9, SDC4, RHAG, GPX5, LRAT, ITGAX, ATP1B1, CDC42, UGT2B28, VEGFA, COL9A1, CYP3A7, G6PC2, GSTM5, CYP1B1, FABP1, CYP27B1, PIK3R2
Column: srep06347-s2.xls-Table_S14-Unnamed_52
Caption: Supplementary InformationSupplementary Tables S2-S27

Genes (32): MAPK1, PFKL, ITGB1, CKM, ATP1B2, HGF, ENO3, CYP51A1, RDH11, C4BPA, SLC17A1, ACADM, GPX1, STS, CPT1A, UGT1A8, SLC5A7, CUBN, FPR2, PIK3C2A, UGT1A10, GANC, PVR, PLEK, CSPG4, CYP3A43, UGT1A3, FAH, D2HGDH, ABCB5, CYP2W1, PKM
Column: srep06347-s2.xls-Table_S14-Unnamed_53
Caption: Supplementary InformationSupplementary Tables S2-S27

Genes (29): UGT1A5, CREB1, GSTM5, COL15A1, G6PC1, ITGB2, ATP1B3, COL9A2, CES1, AMN, UGT1A7, CYP4A22, SLC7A5, CYP26B1, SERPINF2, PPP2CA, UGT2A1, SLC39A8, UGT1A8, ENO2, ABCG5, C4B, FGA, FOXF1, PAOX, L2HGDH, PCK2, SDC1, ACY1
Column: srep06347-s2.xls-Table_S14-Unnamed_54
Caption: Supplementary InformationSupplementary Tables S2-S27

Genes (28): ABCG8, SLC38A1, SAT2, BHLHE40, C4A, UGT1A9, FABP4, COL6A1, NRAS, PGAM4, SRD5A2, TAT, PPP2CB, PDHX, IRS1, PTGIS, ITGB3, UGT1A10, PPBP, ALDH1A1, CAV1, UGT1A6, SLC13A3, GPX2, CYP2A6, UGP2, COL1A1, UGT1A7
Column: srep06347-s2.xls-Table_S14-Unnamed_55
Caption: Supplementary InformationSupplementary Tables S2-S27

Genes (27): OLR1, BDKRB2, NAT2, ALDH9A1, CPT1C, SCARB1, CYP2A7, PI4KA, CYP4F11, GSTA1, PPIA, ITGB4, SLC30A5, ID2, PPP2R1A, PDX1, GPX3, SLC7A3, UGT1A5, SRD5A1, COL17A1, UGT1A8, SUCLG2, ALDH2, PGM1, ADH7, LAMB3
Column: srep06347-s2.xls-Table_S14-Unnamed_56
Caption: Supplementary InformationSupplementary Tables S2-S27

Genes (24): ALDH3A2, UGT1A9, PPP2R1B, CYP3A43, FMO1, HIF1A, UGT1A6, ABCG1, FBN1, CYP4A22, VTN, SUCLG1, ADH6, COL4A6, SRGN, CFH, SLC43A1, UGT1A7, UGT2B10, ITGB5, SLC2A1, FABP2, F11R, GPX4
Column: srep06347-s2.xls-Table_S14-Unnamed_57
Caption: Supplementary InformationSupplementary Tables S2-S27

Genes (23): ITGB6, GSTA1, SUCLA2, CKMT1B, PRKCA, COL9A2, MDK, SLC2A2, CYP4F12, GSTA2, PCK1, ANGPT4, UGT1A4, CYP7B1, FMO2, CFB, LDHB, PLIN2, UGT2B7, CYP4F3, DHRS4, PGM2, SLC7A7
Column: srep06347-s2.xls-Table_S14-Unnamed_58
Caption: Supplementary InformationSupplementary Tables S2-S27

Genes (23): ITGB7, ALDH3A1, CPB2, UGT2B4, PRKCB, PPP2R5D, ALDH1A3, PIK3CA, FN1, SLC16A3, PYCR3, UGT1A9, UGT1A6, FMO3, SLC2A3, UGT1A1, SLC7A6, PLA2G4E, CYP1A1, PECAM1, TBXAS1, HK1, SCP2
Column: srep06347-s2.xls-Table_S14-Unnamed_59
Caption: Supplementary InformationSupplementary Tables S2-S27

Genes (22): MAOB, ALDH3B1, ITGB8, UGT1A3, UGT1A5, GAMT, SMAD4, PRKACA, CD46, UCK1, PPARA, CYP1A2, PRKCG, SLC2A4, PF4, CYP2S1, AKR1D1, LTC4S, AKT1, SLC38A5, ITGA1, GAA
Column: srep06347-s2.xls-Table_S14-Unnamed_60
Caption: Supplementary InformationSupplementary Tables S2-S27

Genes (21): PRKACB, SMAD3, ADH7, SLC2A5, AQP7, PRODH, PF4V1, UGT2B17, GPI, CYP4F2, PROS1, GSTK1, COL4A1, GGT6, CNDP2, VEGFA, ALDH3B2, GSTA2, CYP26C1, HSD17B12, LAMA2
Column: srep06347-s2.xls-Table_S14-Unnamed_61
Caption: Supplementary InformationSupplementary Tables S2-S27

Genes (21): PIK3CA, PSAP, ALDH9A1, LAMA5, CYP4F3, UGT2B17, SLC5A1, ALDH4A1, EPO, PLIN1, AKR1C2, ADH6, PRKACG, SERPINF2, GGT7, ITGAV, UGT2B15, UGT2B10, PTK2, MAOA, CYP7B1
Column: srep06347-s2.xls-Table_S14-Unnamed_62
Caption: Supplementary InformationSupplementary Tables S2-S27

Genes (20): LAMB1, ALDH3A2, UGT2B7, CYP4A22, SLC5A2, BNIP3, AOX1, UGT2B15, GGT5, SULT1E1, UGT2A1, CKMT2, PIK3CB, SELP, PYGB, AKR1C1, COL4A6, COL17A1, PROC, MAOA
Column: srep06347-s2.xls-Table_S14-Unnamed_63
Caption: Supplementary InformationSupplementary Tables S2-S27

Genes (19): ALDH1A2, UGT2B4, HPGDS, SULT1A2, MAOB, ALDH3A1, FABP3, LAMA5, SLC5A3, FGA, PIK3R1, POTEM, GALM, PYCR2, COL7A1, PYGL, CYP1A1, LAMB2, PKM
Column: srep06347-s2.xls-Table_S14-Unnamed_64
Caption: Supplementary InformationSupplementary Tables S2-S27

Genes (18): FGB, ADH7, UGT2B17, COL1A1, SULT1A1, CYP3A43, SERPINE1, CYP39A1, TFRC, PLA2G2C, LAMC1, UGT1A5, PIK3R2, PYGM, FABP5, ODC1, SLC6A1, ALDOA
Column: srep06347-s2.xls-Table_S14-Unnamed_65
Caption: Supplementary InformationSupplementary Tables S2-S27

Genes (16): SLC6A2, DLD, GSTK1, NOS2, FABP6, CYP1A2, PLCG1, DHRS4L2, UGT2B15, PTGDS, POMC, SULT1A3, COL6A3, IGF1R, PLG, F11R
Column: srep06347-s2.xls-Table_S14-Unnamed_66
Caption: Supplementary InformationSupplementary Tables S2-S27

Genes (15): TGM2, RDH16, PLA2G2D, SMOX, CYP1B1, FABP7, CASP8, JUN, CYP2A6, TREM1, C2, DLAT, SULT1C2, PDPK1, SLC6A3
Column: srep06347-s2.xls-Table_S14-Unnamed_67
Caption: Supplementary InformationSupplementary Tables S2-S27

Genes (15): F13A1, CYP2A7, CYP2W1, PECAM1, PLA2G12A, COL9A3, ADH6, ALDOB, SLC6A6, SERPINC1, SULT2B1, UGT1A9, PPIA, LDHA, ACSL5
Column: srep06347-s2.xls-Table_S14-Unnamed_68
Caption: Supplementary InformationSupplementary Tables S2-S27

Genes (17): ITGA2, G6PC2, SLC25A1, ADH7, SULT2A1, SLC6A7, C1S, RDH5, ADIPOQ, ACSS2, APBB1IP, UGT2A1, COL6A2, HMOX1, TBXAS1, SIRPG, SOD1
Column: srep06347-s2.xls-Table_S14-Unnamed_69
Caption: Supplementary InformationSupplementary Tables S2-S27

Genes (16): TPI1, TPMT, SPARC, CYP1A2, UGT2B10, LDHA, ALDH1A3, CYP26B1, RHOA, C3AR1, PROC, ENG, SLC6A9, SLC27A6, PTK2, LAMB2
Column: srep06347-s2.xls-Table_S14-Unnamed_70
Caption: Supplementary InformationSupplementary Tables S2-S27

Paper: PMC4161965 (part 1 of 2)
